Paper: PMC1569822
Source: Rummagene, which extracts columns of genes from supplementary tables. Genes are given as human symbols even where the study used another organism, and not in the table's order.

Column: 1471-2350-7-61.nxml--Common_name; 1471-2350-7-61-S1.xls-sheet_1-SUPPLEMENTARY_TABLE_1_TRANSFORMATION_OF_GENE_ANNOTATION_TO_OFFICIAL_HUMAN_GENE_SYMBOLS_FOR_ACROSS-MICROARRAY_COMPARISONS
Caption: One-way ANOVA analysis, with a p < 0.05 yielded a total of 1**2**  Genes with higher expression in mutant samples on microarray analysis. This table contains a list of genes with higher expression in mutant T-lymphocyte clones by one-way ANOVA analysis (p < 0.05). * indicates >1.5-fold change in expression level and ** indicates >2-fold change in expression levelLRAPIL3RAYWHAEMNTFLJ10808CTNNA1LGALS8ECHDC1PKIGGSTM4CORO1BFLJ10116RHOBTIAM1YWHABPTPN13TCF4PDE4DIPCD6MBPTRIOTBC1D2DNAJD1IFNGPERPUBE3BNEFHDHCR24EIF3S8SMU1COX15NELL2PSFLPRSS1DDX58FDXRCTNNBL1HLA-DRB4FLJ21616CCL1ACSL1RBM8APP3856ELKSMGC2654CASP6EIF2S1ZFP36L1ATP1B1ARF6SERPINE2DUSP4XCL1TXNZBED2HB-1PPATTAF9LTOM1AUTS2ENPP2TM7SF1DNAJB6LOC283970LOC51204ZNF131BTN3A1SIAT7D
Genes (61): ZBTB35, DNAJC15, UBE3B, ZBED2, ATP1B1, TBC1D2, DNAJB6, PDE4DIP, ARF6, PKIG, YWHAB, FDXR, LGALS8, ENPP2, DUSP4, YWHAE, DHCR24, TXN, IL3RA, XCL1, PPAT, PRSS1, GSTM4, CTNNBL1, GPR137B, APH1B, ERC1, CCL1, TAF9B, ACSL1, MBP, TCF4, ZFP36L1, IFNG, SMU1, CASP6, ECHDC1, CD6, ST6GALNAC4, COX15, NAPRT, EIF3C, EIF2S1, BTN3A1, RHOB, CORO1B, MNT, ERAP2, RBM8A, SERPINE2, NEFH, TOM1, TRIO, TIAM1, NELL2, AUTS2, HLA-DRB4, RIGI, CTNNA1, PTPN13, PERP

Column: 1471-2350-7-61-S1.xls-sheet_1-Unnamed_1
Caption: (or human orthologue of mouse genes) from the NCBI Entrez Gene browser [45] (See **additional file 1**)  Additional File 1Transformation of gene annotations to official human gene symbols for across-microarray comparisons  Click here for file
Genes (38): NKG7, SLC16A1, RFX3, ADRB2, SVIL, SOX4, FXYD7, TBX21, AGPAT4, BEX3, NME4, PITPNC1, CCL5, CLIC3, LPIN1, ERAP1, NCR3, RAP1GAP2, NAIP, SPOCK1, GSTM1, YBX3, PTPRN2, GRK5, TRAF3IP2, ATP5MJ, ADGRG1, RIN3, CLU, RAB31, FCER1G, HACD1, CXCR6, ABLIM1, TSPAN13, GPR15, BEX4, HUS1

Column: 1471-2350-7-61-S1.xls-sheet_1-Unnamed_2
Genes (42): PLCB1, RPS6KC1, SPON2, MMP10, LRCH2, ANKRD29, SLC16A7, HSPB3, IL6, SVIL, DNASE1L1, LIMS3, GAPDH, SNTB1, MMP3, CNKSR3, CALD1, LTBP1, SYTL2, PTGER3, RGCC, IRX3, FBLN1, PRICKLE1, MMP1, CA12, GALNT15, STAT1, TCF21, DPP4, AKAP12, C1R, PRUNE2, LRIG3, BID, RNF182, PENK, PLA2G4A, NTN4, TNFRSF19, IFI44, MOXD1

Column: 1471-2350-7-61-S1.xls-sheet_1-Unnamed_4
Genes (7): GREM2, BEX4, SLC26A2, MAB21L1, PTPRF, AMIGO2, CRIP1

Column: 1471-2350-7-61-S1.xls-sheet_1-Unnamed_7
Genes (8): ARHGDIG, SGK1, CACNB3, FRMD6, PVALB, PTMA, NEUROD1, SDHC

Column: 1471-2350-7-61-S1.xls-sheet_1-Unnamed_8
Genes (27): S100A10, LHCGR, CTSS, FHL1, ITGA3, DNAJB1, PGK1, IGF2, MPP1, BIRC2, CLK2, SEPTIN7, CSE1L, SLC2A3, PPID, NET1, AGTR1, PTPRCAP, CDH1, MYCN, TOP2A, AFF2, GNAS, RBBP7, IGFBP2, PAM, ITGA2

Column: 1471-2350-7-61-S1.xls-sheet_1-Unnamed_11
Genes (18): PLEC, CACNA2D3, SPINT1, EXOSC4, SPRN, CYC1, SPCS1, ST3GAL1, MAF1, GPAA1, SLC4A4, LRRC7, FUT8, GRINA, OPLAH, NFKBIZ, NRXN3, LRRC49

Column: 1471-2350-7-61-S1.xls-sheet_1-Unnamed_14
Genes (34): ITGB4, PIGR, DAG1, APOD, HOXA1, TGFB3, GSTP1, RGS19, GPM6B, HLA-B, ITGA6, CHI3L1, WNT2B, FUT7, SERPINA3, CAT, CRYAB, DBI, MGST1, APOE, TSPAN31, RHOG, CD44, CBFA2T2, PTN, SLC1A3, COPB2, E2F4, PTPRZ1, MAPKAPK2, ACKR3, GFAP, SRI, GLUL

Column: 1471-2350-7-61-S1.xls-sheet_1-Unnamed_17
Genes (76): HK1, DMTN, PRKAR1B, OXCT1, PAK1, SDHB, CDK5R1, LAMA2, RAB2A, DNAJC30, STOM, ASNS, ATP5F1B, SRPK1, YPEL5, UCHL1, AP3S1, RAB5A, RTN1, SNAP25, ATP2B2, CX3CL1, SERPINI1, GLIPR2, MAD2L1BP, ATP2A2, NCOA1, AP3M2, NNAT, CAP2, ENC1, PTPRN, VSNL1, PCSK2, PCBP1, SCN1B, PPP3CB, MAPK9, OLFM1, CDH8, CDK5R2, YWHAQ, YWHAB, PTDSS1, NARS1, NEK4, GAP43, PVALB, CRYM, NPTX1, ACSL4, APP, PRKAR2B, MAPK10, PPIA, SRGAP3, SNRPC, STMN1, PCP4, MAP2K4, ENO2, KAT6A, NREP, MLLT11, GOT1, RAB3A, EIF5, ANXA6, GABRD, ATP5PB, CTSA, RXRB, GRIN2A, DOC2A, SLC25A3, RAB6A

Column: 1471-2350-7-61-S1.xls-sheet_1-Unnamed_21
Genes (181): CD99, RSPH3, PLP1, ABCA1, STK31, ACOT7, EPHA4, CRIPTO, URI1, FST, TRAM1, TERF1, FNDC3A, NRCAM, CLSTN1, SDC1, ARPC5, SPOCK1, WSB1, SMPDL3A, CITED2, ZFP57, LPIN1, CREB3, RXYLT1, CPT1A, QKI, GPX4, CHCHD2, PEX2, NAP1L1, DPPA2, IGF2BP1, RCN2, FXR2, TAGLN, FTH1, CHN1, CALD1, SUSD2, THBD, ZIC3, MRPS21, COL1A2, TIMM44, VLDLR, TIMP2, DMRT1, SFRP1, ENPEP, CAMK1D, ERGIC3, RAC3, MSL3, GNAI1, STT3A, NR0B1, MYH9, GSN, LGMN, NHERF2, DPPA4, DEDD2, PDZRN3, ATAD1, MGA, HAT1, SCN3B, TCF21, GDF3, GHR, ITGB5, HOOK2, RBM10, PAWR, MYADM, RRBP1, NREP, SLC43A3, CRYAB, TMEM106B, CTSB, LAMC2, HSPA1B, EID1, PIM3, ITGAV, PLOD1, ZFP42, OSBPL1A, TMED2, FNBP1, PI4K2B, ADD2, PEG3, TMED10, VEGFA, ROCK2, THOC7, ID2, NPTN, MCM4, SSR1, LRPAP1, FABP5, GLIPR1, TRAP, H3-3B, TPM2, RPS6KA4, EMILIN3, ZNF326, FBXO33, F2, VIM, POGLUT2, AKR1A1, VAMP4, SUN1, CHCHD10, AQP8, MCF2, SPP1, EPS8L2, KLHDC2, GNS, PDIA5, ULK1, NID1, GKN1, MAN1A2, FKBP1A, MBTPS1, PIM2, HSDL2, TXNIP, COL5A2, TOMM34, PLA1A, FAS, MKRN1, PRELID1, MYL3, KCNJ8, GPC6, ETNK1, RFFL, TPM1, KPNB1, GUCY1B1, MMP14, MGLL, RCC2, PARP1, PTTG1IP, CHMP1B, CYP26A1, ARHGAP17, ARMCX2, RCN1, SERPING1, COL3A1, DAB2, PECAM1, PRDM5, COL4A2, VAMP3, CDC42, ALPL, NIPSNAP1, UQCRC1, ERLEC1, LAMB1, FOXA2, DHX15, NDRG1, NFKBIA, BLMH, TIMP3, CXCL12, H1-0
